Paper: PMC8897925 (part 3 of 3)
Source: Rummagene, which extracts columns of genes from supplementary tables. Genes are given as human symbols even where the study used another organism, and not in the table's order.

Column: 13072_2022_440_MOESM7_ESM.xlsx-S3A_Epi_pref-Alternate_Gene_Symbol
Genes (70): ACKR3, BMERB1, BRI3BP, BRSK2, C21orf91, CARMIL1, CASTOR1, CCNB2, CILK1, CXCL12, DENND11, DGUOK, DNAAF6, ECE1, ECRG4, FAM241A, FTL, GABRQ, GALNT17, GMPR2, GRAMD2B, H1-10, H2AZ2, HES4, HMGA2, HMGN4, HNRNPH2, INSYN2A, KIRREL1, KLHL9, KRT24, LMAN1L, LMNB2, MINDY4, MOSMO, MT-ATP8, MT-CO2, MT-CYB, MT-ND3, MT-ND4, MT-ND4L, MTSS2, NCK2, NFIA, NFIC, NTAQ1, OBI1, PKN3, PLXNB3, POGLUT2, RAD51, RADX, RELCH, RIPOR3, SEPTIN11, SEPTIN9, SHISAL1, SLC23A2, SLC49A3, SLC49A4, SNRPN, ST3GAL5, TAAR9, TASOR, TENT4B, TGFBR1, TRAM1L1, TUT4, TYRO3, ZEB2

Column: 13072_2022_440_MOESM7_ESM.xlsx-S3B_Fib_pref-Gene_symbol
Genes (1384): AANAT, AASDHPPT, ABCA5, ABCB7, ABCC3, ABCD2, ABHD12, ABLIM2, ABRAXAS2, ABTB1, ACAP3, ACBD5, ACBD7, ACHE, ACOT11, ACP1, ACSBG1, ACTN2, ADA, ADAM22, ADAMTS12, ADAMTSL1, ADAMTSL2, ADCY6, ADGRB3, ADGRL2, ADGRL3, ADHFE1, ADIPOR1, ADORA2B, ADPRM, ADRB1, ADRB2, ADSL, ADSS1, AFG3L2, AGAP3, AGTPBP1, AHSG, AIFM1, AIMP2, AKAP10, AKAP19, AKAP5, AKR1B1, AKR1E2, AKTIP, ALAS1, ALDOB, ALDOC, ALG8, ALS2CL, AMD1, AMFR, AMIGO2, ANGEL1, ANGPT2, ANK1, ANK2, ANKDD1B, ANKIB1, ANKRD16, ANKRD46, ANOS1, AP1S3, AP3B2, AP5S1, APBA2, APBB1, APBB1IP, APPBP2, ARAP3, ARFGAP1, ARFGAP3, ARHGAP12, ARHGEF26, ARHGEF37, ARID3A, ARID5A, ARIH1, ARRDC3, ARSG, ART4, ARV1, ASAP1, ASB1, ASB9, ASCC1, ASIC4, ASPA, ASPHD2, ASPNAT, ASTL, ATF3, ATG10, ATG3, ATG4B, ATG4C, ATL1, ATOH8, ATP11C, ATP5F1C, ATP5F1D, ATP5MF, ATP5MK, ATP5PB, ATP6V0A1, ATP6V0D1, ATP6V0E2, ATP6V1A, ATP6V1C1, ATP6V1D, ATP8A2, ATPAF1, ATPAF2, ATPSCKMT, AWAT1, B3GALT2, B3GNT4, B3GNT5, B3GNT9, B4GALT4, BAG2, BAG5, BASP1, BCAS2, BFSP1, BFSP2, BGLAP, BIRC3, BLZF1, BMP2, BMPER, BNIP3, BNIP3L, BPGM, BRAP, BRICD5, BRINP1, BTAF1, BTBD1, BTBD10, BTBD19, BTBD3, C10orf71, C19orf25, C1D, C1QL1, C1orf174, C1orf21, C1orf216, C2CD2, C8orf34, CA10, CACFD1, CACNG4, CALM1, CAMSAP1, CAND1, CAP2, CAPRIN1, CAPRIN2, CAPZA1, CAPZB, CARHSP1, CASP7, CASP9, CAST, CASTOR2, CAV1, CAV2, CAVIN1, CBARP, CCDC13, CCDC181, CCDC28A, CCDC97, CCM2, CCNG1, CCNI2, CCSER2, CCT7, CD164, CD24, CD3E, CD5, CD82, CDC20, CDC34, CDC42EP4, CDC42SE1, CDH13, CDH18, CDH4, CDH9, CDIP1, CDK2AP2, CDK5R1, CDK6, CDKL1, CDKL2, CDS1, CDV3, CEBPZOS, CENPS, CENPT, CEP104, CEP41, CEPT1, CFAP418, CFAP97D1, CGRRF1, CHAC2, CHADL, CHAMP1, CHEK2, CHIC1, CHLSN, CHMP2A, CHODL, CHRM4, CHRNA7, CHRNB2, CHST8, CIT, CKB, CLDN1, CLIC5, CLIP1, CLMN, CLPX, CLTA, CLTB, CMC4, CMIP, CMKLR1, CNDP2, CNKSR3, CNP, CNTF, CNTN1, COASY, COBL, COG1, COG4, COL10A1, COL20A1, COL21A1, COMMD7, COPS2, COPS3, COPS4, COPS5, COQ10A, COQ4, CORO1C, CORO6, COX19, COX5B, COX6A1, CPEB1, CPEB3, CPLANE2, CPQ, CPSF3, CRCP, CREBL2, CRIP2, CRTAM, CRYBA1, CRYBA4, CRYBB1, CRYBB3, CRYGN, CRYM, CSDC2, CSDE1, CSGALNACT1, CSMD1, CSNK1A1, CSNK2A2, CSPG5, CSTB, CTIF, CTLA4, CTNNA1, CTNNA2, CTNNA3, CTNNAL1, CTNS, CTSA, CUL3, CUX2, CUZD1, CWF19L2, CXXC4, CYP2D6, CYP39A1, CYP4A22, CYRIB, CYYR1, DAP3, DBNDD1, DCAKD, DCLK1, DCLK2, DCLRE1C, DCN, DCTN6, DDB2, DDHD1, DDHD2, DDX6, DECR2, DEF8, DENND2B, DENND4A, DENR, DEPDC7, DESI1, DEUP1, DEXI, DFFA, DFFB, DGKB, DGKI, DGKQ, DHDH, DHRS11, DHRS3, DHX32, DHX40, DIP2B, DIPK1C, DIRAS1, DKK3, DMTN, DMXL1, DNAH3, DNAH5, DNAJA3, DNAJA4, DNAJB14, DNAJB2, DNAJB5, DNAJC18, DNAJC30, DNALI1, DNM2, DNTTIP1, DOCK3, DOCK5, DOHH, DOK5, DOLK, DPY30, DPYSL3, DRC3, DRG1, DSG2, DTD2, DTNBP1, DUSP1, DUSP10, DUSP15, DUSP26, DUSP5, DYNC1I1, DYNC1LI1, DYNLL1, DYNLL2, DYSF, EAF1, EAF2, EBF1, EBF4, ECEL1, ECHDC1, EDNRB, EDRF1, EEIG2, EFHD2, EFR3B, EGLN3, EHD3, EIF1, EIF2B1, EIF2B4, EIF4E, EIF4E2, EIF4EBP2, EIF5, ELAPOR2, ELMO1, ELMO2, ELOVL1, ELOVL4, EMC8, EMP2, ENC1, ENO2, ENTREP2, EPB41, EPHA2, EPHB1, EPHX1, EPHX4, EPM2A, EPS15, EPS15L1, ERAL1, ERMN, ESRRB, ETF1, ETV4, EXOSC10, EXOSC3, EZR, F13A1, F2RL2, F5, FABP5, FAF2, FAHD2A, FAIM2, FAM124A, FAM135B, FAM13C, FAM149A, FAM162A, FAM185A, FAM204A, FAM20A, FAM222A, FAM53B, FANCL, FAR1, FAR2, FASTK, FASTKD4, FBLN5, FBXL20, FBXL8, FBXO34, FBXO46, FBXO48, FBXW7, FDPS, FEM1A, FEZ1, FGF1, FGF11, FGF16, FGF2, FGF22, FGFR1OP2, FIBIN, FKBP1A, FKBP3, FN3K, FN3KRP, FOXL3, FRYL, FSD1, FST, FTH1, FXYD6, FYCO1, GAB3, GABRA2, GABRE, GABRG1, GABRP, GADD45A, GADL1, GALNT13, GALNT9, GALNTL6, GATAD1, GATM, GBE1, GCC2, GCNT2, GDE1, GDF10, GDF2, GDI2, GDPD5, GET1, GET3, GGT5, GHDC, GID4, GIT1, GJA3, GJA4, GLA, GLI1, GLI2, GLIS1, GLRX, GLRX3, GLS2, GNAO1, GNAS, GNAZ, GNG4, GNL2, GOLM1, GPC5, GPN1, GPR139, GPR160, GPR50, GPR63, GPRC5B, GPS1, GPX1, GREB1L, GRIFIN, GRIK1, GRIK3, GRIN2A, GRM8, GRPEL2, GSTA3, GSTA4, GSTT1, GTF2A1L, GTF2H1, GTPBP1, GTPBP2, GUCY1A2, GUK1, GULP1, GUSB, GYG1, GYG2, GYPC, H4C15, HABP4, HACD1, HADHA, HBS1L, HBZ, HCN2, HCN3, HDLBP, HEATR5A, HECTD4, HENMT1, HERC4, HGS, HGSNAT, HHLA2, HIBCH, HIKESHI, HINT3, HIPK3, HMGCS1, HMOX1, HOMER2, HOMER3, HOPX, HPCAL1, HPRT1, HPSE, HS3ST2, HSD17B3, HSD17B4, HSF2BP, HSF4, HSPA4, HSPB1, HSPB8, HSPH1, HTRA1, HUNK, HYAL3, HYCC1, HYCC2, HYDIN, IAH1, ID4, IDE, IFIH1, IFRD1, IGF2R, IGSF11, IGSF9B, IL2RG, IL6R, INA, INAFM2, INKA2, INPP5A, INPP5F, INPP5K, INSIG1, IPCEF1, IPO5, IQCE, IQCH, IQCK, IQGAP2, IRAK4, ITGA4, ITGA8, ITGB1BP1, ITPK1, ITSN2, JHY, KALRN, KCNC2, KCNG1, KCNG2, KCNJ2, KCNK1, KCNK12, KCNN3, KCNV2, KCTD20, KCTD21, KCTD3, KIAA0319, KIAA1191, KIF1A, KIF21A, KIF25, KIT, KLF3, KMT5A, KPNA3, KPNA4, KPNA6, KPNB1, KPTN, KRIT1, KRTCAP3, KTN1, KXD1, LAMA1, LAMA5, LAMP2, LAMTOR5, LAPTM5, LARS2, LATS2, LCA5L, LDB3, LGALS8, LGI3, LGSN, LHCGR, LHFPL4, LIMCH1, LIMD1, LIN54, LINGO1, LIPT2, LIX1, LMO2, LMO7, LMOD2, LRFN1, LRFN2, LRIF1, LRP11, LRP12, LRRC23, LRRC47, LRRC8C, LRRK2, LRRTM1, LRRTM2, LRRTM3, LRSAM1, LRTM2, LSAMP, LYRM1, LYSMD2, LZTR1, MAIP1, MAK16, MAMDC2, MAMDC4, MAP1B, MAP2, MAP2K3, MAP2K6, MAP3K15, MAP3K8, MAPK11, MAPK8IP2, MAPKAPK3, MARCHF8, MARCKSL1, MARK2, MASTL, MAT1A, MAT2B, MATN1, MAU2, MBLAC1, MC5R, MCC, MCF2L2, MCOLN3, MDFI, ME1, ME3, MED1, MED10, MED16, MED19, MED21, MED8, MED9, MEMO1, MEP1B, METAP1, METTL21A, METTL3, METTL6, MFSD2B, MFSD6, MGAT4B, MGME1, MGRN1, MICOS13, MID2, MIMS2, MINPP1, MIP, MKNK1, MKNK2, MKRN2, MKRN2OS, MLIP, MLLT11, MLST8, MLX, MLYCD, MMAB, MMACHC, MON1A, MOSPD2, MPV17L2, MPZL3, MRAS, MRM2, MRPL12, MRPL14, MRPL2, MRPL28, MRPL39, MRPL41, MRPL43, MRPL47, MRPL57, MRPS18C, MRPS7, MSRA, MSRB1, MTFP1, MTIF3, MTMR14, MTOR, MTPN, MTX2, MVK, MYH15, MYH7B, MYO18A, MYO1B, MYO1E, MYO7A, MYOM2, NAA25, NAA80, NANP, NAPA, NAT9, NAXE, NCAN, NCBP3, NCKIPSD, NDEL1, NDUFA12, NDUFA2, NDUFAF5, NDUFB10, NDUFB5, NDUFC2, NDUFS5, NDUFS8, NEBL, NECAB1, NECTIN4, NEDD9, NEFL, NEGR1, NELL2, NEU4, NFKBIA, NGFR, NHS, NHSL3, NIBAN1, NIBAN2, NIF3L1, NINJ2, NIPA1, NIPA2, NKAIN2, NKAIN3, NKAIN4, NKIRAS1, NMRK2, NMT1, NOL4, NOS1, NPEPL1, NPEPPS, NPL, NPLOC4, NPM2, NPNT, NPRL3, NQO2, NR0B1, NR2F1, NRBF2, NRBP1, NRBP2, NRCAM, NSUN4, NT5C2, NT5C3A, NT5DC1, NTF3, NTMT1, NTNG2, NUAK1, NUB1, NUDT21, NUDT6, NUP42, NUTF2, OAF, OCIAD1, OCM, OCM2, OLA1, OLFM1, OSBP2, OTOA, OTUD3, OTUD7B, OVCH2, OXR1, OXSR1, P2RY4, PABPC1, PACSIN3, PAG1, PALM, PALM2AKAP2, PAPLN, PAQR5, PAQR7, PARVB, PARVG, PATZ1, PCDH15, PCMT1, PCMTD2, PCOLCE2, PCSK2, PDCD2, PDCD5, PDCD7, PDE3B, PDHX, PDK2, PDXP, PDZD11, PDZD2, PDZRN4, PEA15, PEAK1, PEF1, PEPD, PGAP2, PGAP6, PGGT1B, PGM1, PHC2, PHETA1, PHEX, PHF21B, PHF5A, PHKA2, PHPT1, PIAS4, PIEZO2, PIGL, PIK3IP1, PIM3, PITPNM3, PITX3, PKDCC, PKIA, PKIB, PKP1, PKP4, PLA2G7, PLCD3, PLCL1, PLEKHA1, PLEKHA2, PLEKHF1, PLK3, PLPP6, PLS3, PLXNA4, PM20D1, PMP22, PMPCA, PNP, PNPLA7, PNRC1, POLB, POLDIP2, POLR3K, POMGNT2, PPDPFL, PPID, PPIL3, PPIL6, PPL, PPM1J, PPP1CA, PPP2R2B, PPP2R2C, PPP2R3C, PPP3CC, PPP4R4, PPRC1, PRELID1, PRELID3A, PREX1, PRICKLE1, PRICKLE2, PRKAB2, PRKAR2B, PRNP, PRPSAP1, PRRG1, PRRG3, PRSS23, PRSS57, PRXL2A, PSEN2, PSMA5, PSMD14, PSMD4, PSMD9, PSMF1, PSMG3, PSTPIP2, PTDSS2, PTH, PTN, PTP4A2, PTPN21, PTPN5, PTPRQ, PTS, PTTG1IP, PUS7L, PXK, PXMP4, QRSL1, R3HDM1, RAB11A, RAB21, RAB24, RAB29, RAB33B, RAB34, RAB39B, RAB3A, RAB40B, RAB6B, RAI2, RALGPS2, RALYL, RANBP10, RANBP3L, RANGAP1, RAP1A, RAP2A, RAPGEF3, RAPGEF5, RARA, RARRES1, RASGEF1B, RASGRF2, RASGRP3, RASSF10, RASSF2, RBFOX3, RBM24, RBM38, RBPJL, RCAN2, RCBTB1, RCBTB2, RDH14, REEP4, RELA, RER1, RFC2, RFESD, RFX2, RHCE, RHEB, RHOBTB2, RHOBTB3, RHOQ, RILPL1, RIN2, RIOK3, RMC1, RMI1, RNF122, RNF126, RNF14, RNF141, RNF146, RNF157, RNF182, RO60, ROBO1, RORA, RPIA, RPL38, RPL3L, RPP38, RPS2, RPS6KA1, RPS6KA6, RPS6KL1, RSPO1, RTKN, RTN1, RTN4IP1, RTN4R, RUBCNL, RUSC1, RXRG, RYR2, SALL1, SAMD10, SAMM50, SAMTOR, SAP130, SASS6, SAT1, SBDS, SBK1, SBNO2, SC5D, SCAMP1, SCD, SCG2, SCN3B, SCN5A, SCNN1G, SCOC, SCYL3, SDCBP2, SDHB, SDK1, SDK2, SEC13, SEC14L5, SELENOW, SERPINE2, SESN1, SESN3, SESTD1, SF3B5, SFXN1, SGMS2, SH2D1B, SH2D4A, SH2D5, SH3BGR, SH3BGRL2, SH3BP4, SH3GL2, SH3GLB1, SH3KBP1, SHARPIN, SHISA3, SHISAL2A, SHOC1, SIAH2, SIVA1, SKA2, SLC12A9, SLC16A3, SLC16A6, SLC16A9, SLC19A2, SLC22A15, SLC22A23, SLC24A2, SLC24A3, SLC25A17, SLC25A22, SLC25A25, SLC25A42, SLC25A43, SLC25A44, SLC28A3, SLC35H1, SLC37A2, SLC39A8, SLC41A1, SLC41A2, SLC43A2, SLC5A1, SLC6A1, SLC6A12, SLC6A20, SLC8A3, SLC9A6, SLCO4A1, SMCO3, SMCO4, SMDT1, SMG6, SMIM20, SMIM7, SMKR1, SMPD3, SNAP47, SNAPIN, SNCG, SNN, SNPH, SNRPE, SNTG2, SNX17, SNX18, SNX20, SNX3, SNX5, SOD1, SORBS1, SOX10, SOX13, SOX2, SOX8, SPART, SPG7, SPHK1, SPIRE1, SPOCK2, SPON2, SPRED1, SPTAN1, SPTBN1, SPTSSA, SPTY2D1, SQSTM1, SRCIN1, SRM, SSU72, ST18, ST3GAL2, ST3GAL4, ST6GAL1, ST6GALNAC3, ST8SIA4, ST8SIA5, STAB1, STAC, STAM2, STAMBPL1, STAT3, STAT4, STAT5B, STEAP3, STK10, STK32C, STK35, STMN4, SUCO, SUMO3, SURF2, SVBP, SYN3, SYP, SYT12, SYT8, SZT2, TACC1, TACR1, TAF13, TAGAP, TANGO2, TBC1D14, TBC1D22B, TBC1D4, TBC1D8, TCEANC2, TCF25, TCFL5, TCP11L1, TDRD7, TECTA, TEKT3, TENT5B, TENT5D, TES, TESC, TEX264, TFG, THAP4, THOC1, THRB, TIMELESS, TIMP3, TIPE3, TIPRL, TLCD1, TLCD4, TMCC2, TMCC3, TMCO1, TMEM116, TMEM117, TMEM120A, TMEM123, TMEM138, TMEM171, TMEM186, TMEM222, TMEM38A, TMEM47, TMEM50B, TMEM60, TMEM64, TMEM86A, TMEM9B, TMTC1, TMTC2, TMX3, TNFAIP8, TNFRSF1B, TNKS, TNN, TNNI3K, TNRC6B, TOB1, TOM1L2, TOMM40L, TOMM6, TOR4A, TP53INP2, TP73, TPST1, TRADD, TRAP1, TRIAP1, TRMT10A, TRMT13, TRNT1, TSLIG1, TSPAN13, TSPAN15, TTC1, TTC27, TTC28, TTC39C, TTC9, TTLL7, TTYH2, TUBB3, TUBB6, TUBGCP2, TULP4, TVP23A, TWF1, TXK, TXNDC11, TXNDC17, TXNIP, UBA52, UBALD1, UBASH3B, UBE2B, UBE2D2, UBE2D3, UBE2G2, UBE2J1, UBE2M, UBE2O, UBE2Q2, UBE2QL1, UBE3B, UBFD1, UBOX5, UBQLN1, UBTD2, UBXN2A, UCHL1, UCHL3, UCK2, UCKL1, UFM1, UNC13D, UPP1, UPRT, UQCC5, UQCR10, UQCR11, UQCRB, UQCRQ, UROS, USP14, USP31, VAMP4, VCL, VDAC1, VDAC2, VPS37D, VSIG1, VSNL1, WASF2, WASHC3, WBP2, WDFY2, WDR26, WDR41, WDR45B, WDR54, WDR86, WDTC1, WHAMM, WIPF2, WIPI1, WNK1, WNT5B, WSCD1, XIRP1, XPNPEP1, YBX1, YBX3, YIPF1, YPEL2, YPEL5, YWHAG, YWHAH, ZBTB17, ZBTB45, ZBTB46, ZC3H12A, ZC3H7A, ZDHHC2, ZFAND2A, ZFAND6, ZFYVE21, ZNF503, ZNF511, ZNF513, ZNF593, ZNF628, ZRANB1, ZYX

Column: 13072_2022_440_MOESM7_ESM.xlsx-S3B_Fib_pref-Alternate_Gene_Symbol
Genes (33): ADCY5, ADSS1, ANGPT2, ATP5F1D, ATP5PB, ATPSCKMT, BFSP2, C12orf57, CAD, CDIN1, CFAP410, CFAP97D1, CYRIB, DIPK1C, ELAPOR2, FKBP1A, GDI1, GLS, HBA1, HIGD1C, INKA2, NIBAN2, PAX5, PHETA1, RMC1, RO60, SHOC1, SPART, STAT5A, SYNPR, TENT5B, TENT5D, UQCC6

Column: 13072_2022_440_MOESM7_ESM.xlsx-S3C_nondeg-Alternate_Gene_Symbol
Genes (252): ABCE1, ABHD5, ACOD1, ADH5, AFG1L, ALDH1A3, ALKAL2, ARF5, ARHGAP45, ARMH1, ARMH3, ASF1A, ASZ1, ATP5MC1, ATP5PD, ATP5PF, BBLN, BCLAF3, BEND5, BICRAL, BMPR2, BPNT2, BTBD8, C1QTNF12, C5orf15, C6orf120, C6orf89, CALHM6, CARTPT, CAVIN4, CBLN4, CCT6A, CD1B, CD93, CEP43, CERT1, CIAO2B, CIB4, COA8, COP1, CRACD, CRPPA, CWF19L1, CYB5R3, CYBC1, CYP51A1, CZIB, DCAF12L2, DEPTOR, DGLUCY, DIAPH2, DIPK1B, DIPK2A, DIPK2B, DOP1A, DOP1B, DYDC2, ECPAS, EIF1AY, EIF2S2, ELAPOR1, ELP1, ENAH, ESS2, ETV1, FAM174C, FASLG, FGF18, FKBP1B, FUT7, FUT9, GARRE1, GCLM, GJB2, GJC3, GLOD4, GNAI3, GRAMD2A, GRK2, GUCA2B, GUCY1A1, GUCY1B1, HBE1, HDHD5, HDIP1, HEXD, HMGN1, HMGN3, HTR7, IARS1, ICOSLG, IFI30, IL10RB, IL17D, ILRUN, IMPDH2, INAVA, INSYN1, INSYN2B, INTS11, INTS13, IRAG1, ISG20, ITPRID2, JCAD, KCNIP2, KCNK15, KLHL15, KRT40, LARS1, LEFTY2, LEUTX, LGALS1, LHFPL6, LRATD1, LTB4R, MACIR, MAPK3, MAPK6, MARCHF11, MARCHF2, MARCHF3, MARCHF4, MARCHF6, MARCHF7, MARF1, MCRIP1, METTL13, MIDEAS, MINAR2, MINDY1, MINDY2, MINDY3, MMUT, MORC4, MRTFA, MSTN, MTRES1, MYBPHL, MYG1, NEXMIF, NIPSNAP2, NOP53, NOTO, NR1H3, NSD3, NUDT16L1, OR51M1, ORAI3, OSGIN1, OTOR, OTUD6B, PACC1, PADI2, PAICS, PAIP2B, PARK7, PCARE, PDE5A, PDGFA, PELI3, PELO, PHAF1, PHETA2, PKM, PKNOX2, PLA2G2A, PLAC8L1, PLPBP, PMP2, POGLUT3, POU1F1, POU4F3, PPP1R12B, PRKN, PROKR2, PSMB7, PTGFR, PTH2R, PTPA, QRFPR, RAB1B, RAC1, RAC3, RAD9A, RAX, RBM3, RBM5, RBP4, RETREG1, RNF5, RPL26L1, RPRD1B, RPS11, RPS4Y1, RPSA2, RRAS2, S100A8, SELENOK, SELENOS, SEPTIN2, SEPTIN3, SEPTIN8, SERHL2, SERPINB2, SH2D6, SHLD2, SLC10A2, SLC66A3, SNRNP40, SNX6, SPCS3, SPPL2C, ST8SIA1, STX6, TAF1B, TAFA2, TAFA4, TAFA5, TCIM, TCP11X2, TDG, TEDC1, TENT2, TGFB1I1, TIMM17B, TK2, TLNRD1, TMEM131L, TMEM278, TNFAIP1, TNFRSF8, TPD52, TRAPPC6B, TRMT9B, TSLIG2, TUBB, TWNK, VPS26C, VPS35L, WARS1, WASHC4, WASHC5, WDR5B, XKR8, YAE1, YEATS4, YJU2, ZBED1, ZBTB32, ZUP1, ZYG11B

Column: 13072_2022_440_MOESM13_ESM.xlsx-S9A_Methyl_EpiDMRs-alternate_symbol
Caption: others, the binding motifs of ARNT:HIF1a, RBPJ, MYCN, and MAX:MYC (Fig. 7A, Additional file **13**)  Additional file 13: Table S9. Significantly enriched transcription factor binding motifs found within A hypermethylated mCG regions in promoters or genebodies of epithelial cell preferred genes, or B hypomethylated mCG regions in promoters or genebodies of epithelial cell preferred genes
Genes (6): ARNT, HIF1A, MAX, MYC, STAT1, STAT2
